Paper: PMC10629367
Gene lists read by software from the paper's tables and supplementary files (Rummagene). Names were converted to human gene symbols, whatever the organism studied; row order is not kept.

Column: NIHMS1938866-supplement-Supplementary_Table_4.xlsx-SupplementaryTable4-Unnamed_6
Caption: hypomethylated gene promoters included CDX2, YY1, CEBPB, ERA, and CREB1 (Supplementary Figure 1 and **Supplementary Table 4**)
Genes (135): OR51D1, EGLN3, PCP4L1, ATP10B, PCDH9, TRARG1, APEH, SPATA17, PKD2L1, DBR1, TSC22D3, FAM171A1, LSM14B, UHRF2, DES, KIT, TLE4, CDX4, PARP6, CH25H, LTA, LDB3, TMEM178B, STEEP1, DMBX1, CDH7, LRFN1, CLK2, EFCAB10, JCAD, MMRN1, CLTRN, DEPDC5, RGL1, CRABP1, SACK1G, INS-IGF2, TJP2, SLC22A5, MAP1LC3C, ERI2, CCDC88A, RIBC1, CLDN5, CENPV, SLC37A1, H2BC5, LMO3, MYL9, TRAK1, LRRK2, TANK, GLDN, TRDMT1, SEMA4B, SLC22A14, TMX2, TRIM47, CRH, KLHL29, KAZALD1, NKX2-5, ITGA6, ITM2C, CTH, P2RY1, KCTD15, ZMYND12, DAGLA, TMEM244, MRPL58, TMEM8B, UGT2A1, CD33, TEX47, METAP1, NR2F2, IRAG1, SLC35F3, MOB2, SCN4B, GPR160, SLC48A1, KLHDC2, PPP1R1C, FAM13A, PRKAG3, ASIC2, HSPA8, FBRS, GBP6, IRS4, AKTIP, PRPH2, PCDHA2, PCDH7, MTDH, ATP1A3, TMC2, MPV17L2, TTC38, CRYBA4, CERS2, TXLNB, FMO2, GRN, CHRNA9, TTC27, NALCN, UMOD, KCNA5, BICC1, HTR1E, MYO18B, GDF9, PYM1, ABHD8, ZAR1, DBNDD1, NMB, ACYP1, SPX, CYGB, TAMM41, ISG15, ABCD3, PHYHIP, ACTA1, FAM149A, CDC14A, OLFM2, GRIN2C, LGALS9C, CLRN1, NHSL1
